Source: Rummagene, which extracts columns of genes from supplementary tables. Genes are given as human symbols even where the study used another organism, and not in the table's order.

Genes (18): ACTA1 ACTN2 ANKRD1 FGF12 IGF2 MYH6 MYH7 MYL2 MYL4 MYL7 NCAM1 NPPB SMPX SMYD1 TNNC1 TNNI1 TNNT2 VCAM1
Column: v1.xml-Table_1-Gene_acronym

Paper: PMC6774647
